Paper: PMC12534418
Gene lists read by software from the paper's tables and supplementary files (Rummagene). Names were converted to human gene symbols, whatever the organism studied; row order is not kept.

Column: 41467_2025_59110_MOESM5_ESM.pdf-16-gene_name
Genes (19): FGF8, NPM3, RORA, CCDC28A, RBMS3, MEGF9, DIS3L2, CNGB1, RAB10, BMPR1B, BIVM, EHMT1, CPQ, DGKZ, VPS53, OGA, SLC17A2, SCARA3, POGLUT2
